Paper: PMC7611463 (part 7 of 7)
Gene lists read by software from the paper's tables and supplementary files (Rummagene). Names were converted to human gene symbols, whatever the organism studied; row order is not kept.

Column: EMS127617-supplement-supplementary_table_1.xlsx-64_cell_types_signatures_txt-Unnamed_178
Caption: T-cells, and T-cell subpopulations with intermediate functional states as well as T regulatory Cells (**supplementary table 1**)
Genes (13): ACSM5, CCDC102B, COLEC11, DNAJC12, INTS8, MCOLN3, MTDH, MYOZ1, RNF208, TCEAL4, TOR1AIP2, YTHDF3, ZNF668

Column: EMS127617-supplement-supplementary_table_1.xlsx-64_cell_types_signatures_txt-Unnamed_179
Caption: T-cells, and T-cell subpopulations with intermediate functional states as well as T regulatory Cells (**supplementary table 1**)
Genes (12): ACTR8, ADM2, ANKS1B, DDX60, GRTP1, HPSE2, KBTBD4, LILRA5, METTL8, SAMD14, SLC35E1, SLC38A4

Column: EMS127617-supplement-supplementary_table_1.xlsx-64_cell_types_signatures_txt-Unnamed_180
Caption: T-cells, and T-cell subpopulations with intermediate functional states as well as T regulatory Cells (**supplementary table 1**)
Genes (11): AGMAT, C10orf88, CCR2, DOCK10, EXOC2, NEUROD6, PLXDC1, SENP5, SFXN1, SLC47A1, SVEP1

Column: EMS127617-supplement-supplementary_table_1.xlsx-64_cell_types_signatures_txt-Unnamed_181
Caption: T-cells, and T-cell subpopulations with intermediate functional states as well as T regulatory Cells (**supplementary table 1**)
Genes (11): ATF7IP2, BIN3, ELSPBP1, MYO19, NCR3, NETO2, PCID2, TMEM176A, TTYH1, UBXN6, ZDHHC24

Column: EMS127617-supplement-supplementary_table_1.xlsx-64_cell_types_signatures_txt-Unnamed_182
Caption: T-cells, and T-cell subpopulations with intermediate functional states as well as T regulatory Cells (**supplementary table 1**)
Genes (11): COL18A1, CYSLTR2, DYNLRB1, KANK3, NPVF, RUFY1, SLC12A5, SLC30A10, TIPRL, TM2D1, ZC3H15

Column: EMS127617-supplement-supplementary_table_1.xlsx-64_cell_types_signatures_txt-Unnamed_183
Caption: T-cells, and T-cell subpopulations with intermediate functional states as well as T regulatory Cells (**supplementary table 1**)
Genes (11): APOM, CFHR5, FBRS, INTS5, KLHL1, SEMA6A, STIMATE, TIPRL, TM2D1, TSSK1B, UNC45A

Column: EMS127617-supplement-supplementary_table_1.xlsx-64_cell_types_signatures_txt-Unnamed_184
Caption: T-cells, and T-cell subpopulations with intermediate functional states as well as T regulatory Cells (**supplementary table 1**)
Genes (10): AVPI1, CCR2, COG7, GBA3, IL17RC, INHBE, KRTAP1-1, MRPS15, NDRG4, NKRF

Column: EMS127617-supplement-supplementary_table_1.xlsx-64_cell_types_signatures_txt-Unnamed_185
Caption: T-cells, and T-cell subpopulations with intermediate functional states as well as T regulatory Cells (**supplementary table 1**)
Genes (9): BCAN, MIA2, PBLD, PCNP, REEP1, TBC1D16, TEX261, TM2D1, TRIM48

Column: EMS127617-supplement-supplementary_table_1.xlsx-64_cell_types_signatures_txt-Unnamed_186
Caption: T-cells, and T-cell subpopulations with intermediate functional states as well as T regulatory Cells (**supplementary table 1**)
Genes (9): ABCG5, ACTR8, ADM2, FAM184A, HSPB6, LRRC15, RTP4, SEC14L4, THAP11

Column: EMS127617-supplement-supplementary_table_1.xlsx-64_cell_types_signatures_txt-Unnamed_187
Caption: T-cells, and T-cell subpopulations with intermediate functional states as well as T regulatory Cells (**supplementary table 1**)
Genes (7): ALDH8A1, IFIH1, PRRC1, SLC38A10, TRPM3, ZDHHC6, ZNF385D

Column: EMS127617-supplement-supplementary_table_1.xlsx-64_cell_types_signatures_txt-Unnamed_188
Caption: T-cells, and T-cell subpopulations with intermediate functional states as well as T regulatory Cells (**supplementary table 1**)
Genes (8): MAP9, MRPL11, MYL6B, POPDC3, PRRC1, TRPM8, ZKSCAN3, ZNF358

Column: EMS127617-supplement-supplementary_table_1.xlsx-64_cell_types_signatures_txt-Unnamed_189
Caption: T-cells, and T-cell subpopulations with intermediate functional states as well as T regulatory Cells (**supplementary table 1**)
Genes (7): ACD, CEP76, ECHDC3, MYL6B, RAB17, SLCO5A1, ZNF358

Column: EMS127617-supplement-supplementary_table_1.xlsx-64_cell_types_signatures_txt-Unnamed_190
Caption: T-cells, and T-cell subpopulations with intermediate functional states as well as T regulatory Cells (**supplementary table 1**)
Genes (8): GNPTAB, GPR63, MRPL44, SIX5, SLC5A12, SPACA1, UGT2A3, YTHDF3

Column: EMS127617-supplement-supplementary_table_1.xlsx-64_cell_types_signatures_txt-Unnamed_191
Caption: T-cells, and T-cell subpopulations with intermediate functional states as well as T regulatory Cells (**supplementary table 1**)
Genes (7): AGMAT, APOL6, CCDC70, DPY19L4, MRPS34, NPHP4, STMN4

Column: EMS127617-supplement-supplementary_table_1.xlsx-64_cell_types_signatures_txt-Unnamed_192
Caption: T-cells, and T-cell subpopulations with intermediate functional states as well as T regulatory Cells (**supplementary table 1**)
Genes (7): BRIP1, C6orf120, DDX50, HOPX, INHBE, PPIL6, TMPRSS5

Column: EMS127617-supplement-supplementary_table_1.xlsx-64_cell_types_signatures_txt-Unnamed_193
Caption: T-cells, and T-cell subpopulations with intermediate functional states as well as T regulatory Cells (**supplementary table 1**)
Genes (7): APOLD1, DPY19L4, GTF2H5, MYLK3, RUNDC3B, SPAG16, TRIM9

Column: EMS127617-supplement-supplementary_table_1.xlsx-64_cell_types_signatures_txt-Unnamed_194
Caption: T-cells, and T-cell subpopulations with intermediate functional states as well as T regulatory Cells (**supplementary table 1**)
Genes (5): ARHGAP24, ATXN3L, CBLL1, CTRB2, IQCK

Column: EMS127617-supplement-supplementary_table_1.xlsx-T-cells_subpopulations-CD8_T-cells
Caption: T-cells, and T-cell subpopulations with intermediate functional states as well as T regulatory Cells (**supplementary table 1**)
Genes (279): ABLIM1, ACTN1, ADPRM, AIF1, ANAPC16, ANP32B, APEX1, ARGLU1, ARHGAP15, ARHGAP45, ARLN, ARMH1, ATM, ATP5MG, ATP6V1G1, ATXN7, BACH2, BEX3, BIRC3, BTF3, C1orf162, C1orf56, CA6, CAMK4, CARD10, CARS1, CASP6, CCR7, CD55, CD8B, CDC42SE1, CDK5RAP3, CEACAM21, CHMP7, CIAPIN1, CLNS1A, CNST, COX4I1, COX6C, CRTC3, CTC1, CUL9, DARS1, DGKA, DMAC1, DOCK10, DPH5, DSEL, EEF1A1, EEF1B2, EEF1D, EEF1G, EEF2, EIF2S3, EIF3E, EIF3F, EIF3L, EIF4A2, EIF4B, EIF5A, EPHX2, ESYT2, FAM107B, FAU, FBL, FBXO32, FCMR, FLT3LG, FOXP1, FTL, FXYD5, FYB1, GIMAP1-GIMAP5, GIMAP5, GIMAP7, GLG1, GNL3, GPR155, GPX1, GTF3A, HAPLN3, HINT1, HNRNPA1, HSP90AB1, HSPD1, ICAM2, IL6R, IL6ST, ITGA6, LARS1, LDHB, LDLRAP1, LEF1, LEFTY1, LEPROTL1, LGALS3BP, LIMD2, LIMK2, LRRC75A, LRRN3, LSR, LUC7L3, MAL, MCMDC2, MDN1, MFNG, MGAT4A, MKRN1, MLXIP, MSL3, MTERF4, MYC, NAA16, NACA, NAP1L1, NBDY, NDFIP1, NELL2, NIPAL3, NOP53, NOSIP, NPAT, NPM1, NSMCE1, NUCB2, NUCLEOLIN, OXNAD1, PABPC1, PASK, PCED1B, PDE3B, PDK1, PFDN5, PGGHG, PIK3IP1, PIM2, PLEKHB1, PLSCR3, PNISR, POM121, PPP1R2, PRDX2, PRKCA, PRMT2, PRR29, PSIP1, PYCR2, RACK1, RAPGEF6, RASGRF2, RASGRP2, RCAN3, RGS10, RIC3, RIPOR2, RNF138, RPL10, RPL10A, RPL11, RPL12, RPL13, RPL13A, RPL14, RPL15, RPL17, RPL18, RPL19, RPL22, RPL23, RPL23A, RPL24, RPL26, RPL27, RPL27A, RPL28, RPL29, RPL3, RPL30, RPL31, RPL32, RPL34, RPL35, RPL35A, RPL36, RPL37, RPL37A, RPL38, RPL39, RPL4, RPL5, RPL6, RPL7A, RPL8, RPLP0, RPLP1, RPLP2, RPS10, RPS10-NUDT3, RPS11, RPS12, RPS13, RPS14, RPS15, RPS15A, RPS16, RPS18, RPS19, RPS2, RPS20, RPS21, RPS23, RPS24, RPS25, RPS27, RPS27A, RPS29, RPS3, RPS3A, RPS4X, RPS5, RPS6, RPS7, RPS8, RPS9, RPSA, RPSA2, RSL1D1, SAMHD1, SARAF, SATB1, SCML4, SDR39U1, SELENOH, SELL, SERINC5, SF1, SGTB, SLC12A7, SLC25A45, SLC7A6, SMDT1, SNRK, SNURF, SORL1, SPTBN1, SRSF5, SRSF6, ST13, ST3GAL1, ST6GAL1, STK38, STMN3, STX16, TCF7, TESPA1, THEM4, TLE5, TMEM123, TMEM131L, TMEM204, TMEM243, TMEM63A, TNRC6B, TOB1, TOMM7, TPP2, TPT1, TRABD2A, TRAF3IP3, TRAPPC6A, TRNT1, TXK, TXNIP, U2AF1L4, UBA52, UBE2G2, UBQLN2, UXS1, UXT

Column: EMS127617-supplement-supplementary_table_1.xlsx-T-cells_subpopulations-Unnamed_2
Caption: T-cells, and T-cell subpopulations with intermediate functional states as well as T regulatory Cells (**supplementary table 1**)
Genes (20): ATP2B1, CD28, CYB561, DUSP2, EPB41, GPR183, HELB, IL10RA, IL7R, JUNB, LYAR, MCUB, MYBL1, PATJ, PTGER2, S100A10, SESN1, TNFSF8, UPP1, ZFP36L2

Column: EMS127617-supplement-supplementary_table_1.xlsx-T-cells_subpopulations-Unnamed_3
Caption: T-cells, and T-cell subpopulations with intermediate functional states as well as T regulatory Cells (**supplementary table 1**)
Genes (97): A2M, ADD3, ADGRG1, ADRB2, APMAP, ARHGAP25, BIN2, C12orf75, C1orf21, CCND3, CD47, CD52, CD99, CEP78, CST7, CTSW, CX3CR1, CYBA, CYTH1, CYTH4, DIP2A, DOK2, EFHD2, EMP3, FCGR3A, FCGR3B, FCRL3, FCRL6, FGFBP2, FGR, FLNA, GNLY, GZMH, HLA-C, ITGA4, ITGAL, ITGAM, ITGB1, ITGB2, KLF2, KLRD1, KLRF1, KLRG1, LAIR2, LILRB1, LITAF, LPCAT1, MTSS1, MYO1F, MYO1G, MYOM2, NHERF1, NKG7, OSBPL5, PATL2, PFN1, PIK3R5, PLAC8, PLEK, PLEKHG3, PRF1, PRKCB, PRSS23, PTP4A2, PTPN4, PXN, PYHIN1, PZP, RAB29, RAB37, RAP1B, RAP1GAP2, RAP2B, RASA3, RASSF1, S1PR1, S1PR5, SAMD3, SH3BP5, SLAMF7, SLC44A2, SPN, SPON2, SUN2, SYNE1, SYTL1, TARP, TBX21, TGFBR3, TPST2, TSPAN32, TTC16, TTC38, UCP2, USP28, VCL, ZEB2

Column: EMS127617-supplement-supplementary_table_1.xlsx-T-cells_subpopulations-Unnamed_4
Caption: T-cells, and T-cell subpopulations with intermediate functional states as well as T regulatory Cells (**supplementary table 1**)
Genes (28): AOAH, CCL3L1, CCL3L3, CCL4, CCL4L1, CCL5, CD44, CD74, CD84, CLDND1, CMC1, CRTAM, CXCR4, DTHD1, EEIG1, EOMES, EPHA1, F2R, GZMK, ITM2C, MS4A1, NEK7, PDE4DIP, PVRIG, SH2D1A, TC2N, TRAT1, WIPF1

Column: EMS127617-supplement-supplementary_table_1.xlsx-T-cells_subpopulations-Unnamed_5
Caption: T-cells, and T-cell subpopulations with intermediate functional states as well as T regulatory Cells (**supplementary table 1**)
Genes (33): ADAM19, BTG1, CAPG, CD69, CISH, CKLF, CKLF-CMTM1, CTSA, CXCR3, GCHFR, GLUL, GOLGA8A, ITGA1, JUN, NIBAN1, PELO, PFKFB3, PLEC, PLP2, PLTP, PLXDC1, PTGER4, S100A11, SKIL, SOCS1, STK17B, SUSD3, USP20, VIM, XCL1, XCL2, ZNF683, ZYX

Column: EMS127617-supplement-supplementary_table_1.xlsx-T-cells_subpopulations-Unnamed_6
Caption: T-cells, and T-cell subpopulations with intermediate functional states as well as T regulatory Cells (**supplementary table 1**)
Genes (377): ABCA2, ABI3, ABRACL, ACP5, ACTN4, ACTR3, ADCY3, ADGRE5, AGO2, AHR, ALOX5AP, ANAPC11, ANP32A, ANP32E, ANXA5, AP2M1, APOBEC3C, APOBEC3D, APOBEC3F, APOBEC3G, ARF6, ARHGAP9, ARL6IP1, ARNT, ARPC2, ARPC4, ASXL2, ATP10D, ATP1B3, ATP5F1B, ATP5F1C, ATP5MC3, ATP6V1C2, ATP8B4, ATXN1, BBLN, BCL2L11, BHLHE40, BLOC1S1, BST2, C5orf58, C7orf25, CALCOCO2, CALM3, CALR, CAPZA1, CAPZB, CARHSP1, CBLB, CBX3, CCL3, CCND2, CD101, CD164, CD2, CD27, CD2BP2, CD63, CD7, CD82, CD8A, CD96, CDK2AP2, CDK6, CDV3, CENPN, CHST11, CHST12, CLIC1, CLIC3, CLSTN3, CMC2, CMPK2, CMTM6, CNP, COPB1, CORO1A, COTL1, COX5A, COX8A, CRIM1, CSF1, CSGALNACT1, CSNK1G1, CSNK2B, CTLA4, CTSC, CTSD, CXCL13, CXCR6, DDX60, DEF6, DEK, DENND1B, DNPH1, DRAP1, DTX3L, DUSP4, DYNLL1, DYNLRB1, ECE1, EIF2AK2, ENO1, ENTPD1, EPSTI1, ETFB, EWSR1, EZR, FABP5, FASLG, FBXO10, FIBP, FKBP1A, FSCN3, FUT8, GALM, GALNT1, GALNT2, GAPDH, GATC, GBP1, GBP2, GCNT1, GFI1, GGA2, GNG5, GNPTAB, GPANK1, GPI, GPR174, GPR25, GSTO1, GTF2I, GZMA, GZMB, H2AZ1, HAVCR2, HDLBP, HIF1A, HLA-DMA, HLA-DPA1, HLA-DPB1, HLA-DQA1, HLA-DQA2, HLA-DQB1, HLA-DQB2, HLA-DRA, HLA-DRB1, HLA-DRB5, HM13, HMGB2, HMGN1, HMGN2, HNRNPF, HNRNPLL, HNRNPM, HOMER3, HSPA1B, HSPB1, ICOS, ID2, IDH2, IFI16, IFI27L2, IFI35, IFI44, IFI44L, IFI6, IFIT1, IFNG, IGFLR1, IKZF3, IL2RB, IL4R, IQGAP1, IRF7, IRF9, ISG15, ITGAE, ITGB7, ITM2A, IVNS1ABP, KHDRBS1, KIAA1671, KIF5B, KLRC1, KLRC2, KLRC3, KRT81, KRT86, LAG3, LAP3, LASP1, LAYN, LCP2, LDHA, LGALS3, LSP1, LY6E, LY6G5B, LYST, MAD2L2, MAP2K2, MAST4, MCL1, MCM2, MCM5, MFSD6, MGAT1, MRPL51, MT1A, MT2A, MTREX, MX1, MYO1E, MYO7A, NAB1, NAP1L4, NAPA, NASP, NDFIP2, NDUFB11, NDUFB3, NDUFS8, NEDD9, NOP10, NUDT5, OAS1, OAS2, OAS3, OASL, PAG1, PAM, PARK7, PARP10, PARP9, PARVG, PDCD1, PDE4D, PDIA3, PDIA6, PGK1, PHLDA1, PKM, PLAAT3, PLEKHF1, PLPP1, PLSCR1, POLG, POMP, PPP1CA, PPP1CC, PPP5C, PRDX3, PRDX5, PRDX6, PRKAR1A, PRKAR1B, PSMA1, PSMA2, PSMA4, PSMB2, PSMB3, PSMB8, PSMD8, PSME2, PTBP1, PTMS, PTPN22, PTPN6, PTPN7, PTTG1, QSOX1, QTGAL, R3HDM1, RAB1B, RAB27A, RAB3GAP1, RAB5IF, RAC2, RAD9A, RALY, RANBP1, RBBP4, RBPJ, RBX1, RGS1, RGS2, RHOA, RHOC, RIN3, RNF19A, RNF31, RPA3, RSAD2, RTRAF, RUNX2, S100PBP, SAMSN1, SARDH, SCAMP2, SEC61A2, SEL1L3, SEM1, SGMS1, SH2D2A, SH3BGRL3, SIRPG, SIT1, SLA, SLA2, SLC1A5, SLC25A5, SLC38A2, SLC7A5, SLF1, SMC4, SNAP47, SNRPB, SNX14, SNX9, SP140, SRGAP3, SRGN, SRRT, SRSF9, STAT1, STAT3, SUB1, SUMO2, SUPT3H, SURF4, SUSD6, SYNC, SYNGR2, TANK, TBC1D4, TBCD, TBL1XR1, TCIRG1, TFRC, TGIF2-RAB5IF, TIGIT, TLN1, TMPO, TNFRSF18, TNFRSF1B, TNFRSF9, TNFSF10, TNFSF4, TNIP3, TOMM5, TOX, TPI1, TPM4, TRAF5, TSPAN14, TTN, UBASH3B, UBE2A, UBE2D2, UBE2L6, UBR7, UBXN4, USP18, UTS2, VCP, VDAC1, VMP1, VPS26A, WDR1, WNK1, XAF1, YARS1, YWHAE, ZBTB25, ZNF48

Column: EMS127617-supplement-supplementary_table_1.xlsx-T-cells_subpopulations-CD4_T_cells
Caption: T-cells, and T-cell subpopulations with intermediate functional states as well as T regulatory Cells (**supplementary table 1**)
Genes (170): ABLIM1, ACTN1, ADTRP, ANKRD55, APBA2, ARHGAP45, ARHGEF18, ATM, BACH2, BEX3, BTG1, C1orf162, C1orf56, CAMK4, CCR7, CD55, CDC42SE1, CEACAM21, COX4I1, DPH5, EEF1A1, EEF1B2, EEF1D, EEF1G, EEF2, EIF2S3, EIF3E, EIF3F, EIF3H, EIF3L, EPB41, EPHX2, FAU, FBL, FCMR, FHIT, FOXP1, FTL, GIMAP1, GLG1, HNRNPA1, IL6ST, IPCEF1, ITGA6, LDHB, LDLRAP1, LEF1, LIMD2, LRRC75A, LUC7L3, MAL, MCUB, MDM4, MLLT3, MYC, NACA, NDFIP1, NFKBIZ, NOSIP, NPM1, NUCB2, OPRM1, OXNAD1, PABPC1, PCED1B, PDE3B, PDK1, PFDN5, PIK3IP1, PNISR, PRKCA, RACK1, RASGRP2, RCAN3, RGS10, RIPOR2, RPL10, RPL10A, RPL11, RPL12, RPL13, RPL13A, RPL14, RPL15, RPL18, RPL18A, RPL19, RPL22, RPL23, RPL23A, RPL24, RPL26, RPL27, RPL27A, RPL28, RPL29, RPL3, RPL30, RPL31, RPL32, RPL34, RPL35, RPL35A, RPL36, RPL37, RPL37A, RPL38, RPL39, RPL4, RPL5, RPL6, RPL7A, RPL8, RPL9, RPLP1, RPLP2, RPS10, RPS10-NUDT3, RPS11, RPS12, RPS13, RPS14, RPS15, RPS15A, RPS16, RPS18, RPS19, RPS2, RPS20, RPS21, RPS23, RPS24, RPS25, RPS27, RPS27A, RPS29, RPS3A, RPS4X, RPS5, RPS6, RPS7, RPS8, RPS9, RPSA, RSL1D1, SARAF, SATB1, SELL, SESN1, SESN3, SF1, SMDT1, SPTBN1, SRSF5, ST13, TCF7, TMC8, TMEM131L, TMEM204, TMEM63A, TOMM7, TPT1, TRABD2A, TRAF3IP3, TSHZ2, TTC3, TTN, TXK, TXNIP, UBA52

Column: EMS127617-supplement-supplementary_table_1.xlsx-T-cells_subpopulations-Unnamed_9
Caption: T-cells, and T-cell subpopulations with intermediate functional states as well as T regulatory Cells (**supplementary table 1**)
Genes (67): ADD3, AQP3, ARHGAP15, BIRC3, BTF3, C16orf54, CA5B, CBLL1, CD28, CDC14A, COMMD6, CORO7, CRIP2, DGKA, FAAH2, FLT3LG, FXYD5, GALT, GIMAP1-GIMAP5, GIMAP4, GIMAP5, GIMAP7, GPR183, GSTK1, HINT1, ICAM2, IL2RA, IL6R, IL7R, INPP4B, KLF2, LIME1, LPAR6, LTB, MAP3K1, MIF, NDUFB9, NME2, NOP53, ODF2L, PATJ, PBXIP1, PI16, PIM2, PLSCR3, PRR29, PTGER2, RASA3, RNASET2, RPL17, RPL17-C18orf32, RPLP0, RPSA2, SAMHD1, SERINC5, SORL1, STK38, SVIL, TAGAP, TESPA1, THEM4, TLE5, TMEM123, TRADD, TTC39C, VSIR, ZGPAT

Column: EMS127617-supplement-supplementary_table_1.xlsx-T-cells_subpopulations-Unnamed_10
Caption: T-cells, and T-cell subpopulations with intermediate functional states as well as T regulatory Cells (**supplementary table 1**)
Genes (124): A2M, ABI3, ADGRG1, ADRB2, AHNAK, APMAP, ARHGAP25, ARL4C, ARRDC3, BIN2, BTN3A1, BTN3A2, C12orf75, C1orf21, CALM1, CAPN2, CCDC88C, CCL5, CCND3, CD300A, CD320, CD3G, CD47, CD52, CDC42EP3, CHST12, CTSC, CTSW, CX3CR1, CYTH4, DIP2A, DOK2, DSTN, EFHD2, EHD1, EMP3, FCRL6, FGFBP2, FGR, FLNA, GLUL, GNG2, GNLY, GPR65, GSTP1, GZMB, GZMH, GZMM, HCST, HLA-DPA1, HLA-DPB1, HOPX, ID2, IFITM2, IL10RA, IRF1, ITGAL, ITGAM, ITGB1, ITGB2, ITGB7, KLRG1, LAIR2, LGALS1, LITAF, LYAR, MSN, MYBL1, MYO1F, MYO1G, MYOM2, NHERF1, NKG7, PARP8, PATL2, PAXX, PFN1, PIP4K2A, PLAC8, PLEK, PPP1CA, PPP2R2B, PRF1, PRMT2, PRSS23, PTGDR, PTP4A2, PTPN4, PXN, PYHIN1, PZP, RAB29, RAD9A, RAP1B, RASSF1, RNF166, RUNX3, S100A4, S1PR1, S1PR5, SAMD3, SASH3, SELPLG, SH3BP5, SIGIRR, SLAMF7, SPG11, SPN, SPON2, STOM, SYNE1, SYTL3, TARP, TBX21, TGFBR3, THEMIS, TNFRSF1B, TOB1, TPST2, TSPAN32, UTRN, VCL, ZEB2, ZNF683

Column: EMS127617-supplement-supplementary_table_1.xlsx-T-cells_subpopulations-Unnamed_11
Caption: T-cells, and T-cell subpopulations with intermediate functional states as well as T regulatory Cells (**supplementary table 1**)
Genes (9): CCR6, CD69, DUSP1, FOS, FOSB, NABP1, OCIAD2, PDCD4, SLC2A3

Column: EMS127617-supplement-supplementary_table_1.xlsx-T-cells_subpopulations-Unnamed_12
Caption: T-cells, and T-cell subpopulations with intermediate functional states as well as T regulatory Cells (**supplementary table 1**)
Genes (42): AOAH, APOBEC3D, APOBEC3G, ATP8A1, CCL3L1, CCL3L3, CCL4, CCL4L1, CCR5, CD27, CD74, CLDND1, CMC1, CRTAM, CST7, DENND2D, DTHD1, DUSP2, EEIG1, EOMES, F2R, GPR174, GRK2, GZMA, GZMK, HNRNPLL, HSPA1A, HSPA1B, ITM2C, PDE4DIP, PILRB, PLAAT4, PRR5L, PTPRCAP, PVRIG, RESF1, RNF213, SAMD9L, SLF1, TC2N, WIPF1, WNK1

Column: EMS127617-supplement-supplementary_table_1.xlsx-T-cells_subpopulations-Unnamed_13
Caption: T-cells, and T-cell subpopulations with intermediate functional states as well as T regulatory Cells (**supplementary table 1**)
Genes (92): ACTG1, ACTN4, ADAM19, ADGRE5, AKIRIN2, ALOX5AP, ANKRD28, ANTXR2, ANXA1, ANXA2, ARHGAP18, ATP1B1, ATP2B4, CALHM2, CAPG, CCL20, CD2, CD40LG, CD44, CD53, CD58, CD63, CD96, CD99, CKLF, CKLF-CMTM1, CLIC1, CLIC5, CTSH, CXCR3, CXCR6, DHRS3, DUSP6, ELOVL5, EMB, GAB3, GLIPR2, GOLGA8B, GPR171, GPR25, HLA-DQB1, HLA-DQB2, HLA-DRA, HLA-DRB1, HLA-DRB5, IDI1, IDS, IFI44, ITGAE, JAML, JUN, KLF6, LAPTM5, LCP1, LCP2, LGALS3, LMNA, LSP1, MAP4K1, MKNK1, NIBAN1, PBX4, PDE4B, PELO, PERP, PLIN2, PLP2, PPP3CA, PTGER4, QTGAL, RASAL3, REEP5, RUNX2, S100A10, S100A11, S100A6, SEL1L3, SH3BGRL3, SKIL, SLA2, SLAMF1, SLC5A3, STING1, TBCD, TNF, TNFSF14, TSEN54, TXN, TYMP, UBC, VIM, ZFP36

Column: EMS127617-supplement-supplementary_table_1.xlsx-T-cells_subpopulations-Unnamed_14
Caption: T-cells, and T-cell subpopulations with intermediate functional states as well as T regulatory Cells (**supplementary table 1**)
Genes (445): ABHD2, ACADVL, ACTA2, ACTR3, ADCY3, AGFG1, AGFG2, AHI1, AHR, AK2, AKAP13, ANAPC11, ANP32E, ANXA5, ANXA7, AP2S1, AP3S1, APOBEC3C, APOBEC3F, ARAP2, ARHGAP9, ARID1A, ARL3, ARL6IP1, ARPC1B, ARPC2, ARPP19, ATP1B3, ATP5F1B, ATP5IF1, ATP5MC3, ATP5MF, ATP5MF-PTCD1, ATP5PF, ATP6V1C2, ATXN1, BATF, BBLN, BCL6, BHLHE40, BMAL1, BNIP3L, BRK1, BSG, BST2, BTLA, BUD31, C5orf58, C7orf25, CALM2, CALM3, CALR, CAMK1, CAND1, CAPZB, CBLB, CCDC167, CCDC50, CCDC6, CD226, CD2BP2, CD59, CD7, CD82, CD84, CDC123, CDK2AP2, CDK6, CDV3, CENPN, CERS5, CFLAR, CHKB, CHMP2A, CHMP5, CHN1, CHST11, CIAO2B, CLASP1, CLPP, CLTA, COMMD3, COMMD3-BMI1, COMMD4, COPE, CORO1B, CORO1C, COTL1, COX7B, COX8A, CPD, CREM, CTLA4, CTNNB1, CTSB, CTSD, CTSL, CXCL13, CYBC1, CYTIP, DBI, DGKH, DHX15, DNAJC8, DNM2, DNPH1, DPF2, DR1, DRAP1, DUSP4, DYNLL1, ECH1, EDARADD, EED, EFTUD2, EIF4G1, EIF4G2, ELAPOR1, ELMO1, ENO1, ENTPD1, EPS15, EPSTI1, EZR, FAM53B, FANCL, FARSA, FAS, FBLN7, FBXO10, FIBP, FKBP1A, FKBP5, FKBP8, FMC1-LUC7L2, FUT8, FYN, GALM, GALNT2, GAPDH, GBP2, GFUS, GLCCI1, GNA13, GNA15, GNAI2, GNG5, GOLPH3, GPAA1, GPI, HAVCR2, HERPUD1, HIF1A, HIGD1A, HMGN1, HNRNPA2B1, HNRNPD, HNRNPL, HNRNPU, HOMER3, HSBP1, HSD17B10, HSPB1, ICA1, ICOS, IFI16, IFI35, IFI6, IGFLR1, IKZF3, IL10RB, IL21R, IL2RB, IL2RG, IL4R, ILF2, IMMT, INPP1, IQGAP1, IRAG2, IRF5, IRF7, ISCU, ISG15, ITM2A, ITPR1, JARID2, KDM5B, KIAA0319L, KLF7, KLRB1, LAMTOR5, LAP3, LASP1, LDHA, LDLRAD4, LGALS9, LIMS1, LPCAT3, LRBA, LRRC8B, LRRC8D, LUC7L2, LYST, MAF, MAP2K3, MAP4, MAPKAPK3, MAT2B, MCM5, MDH1, MEAF6, MFSD6, MICAL2, MIIP, MIS18BP1, MLF2, MOB1A, MRPL27, MRPL28, MRPL51, MT1A, MT2A, MTHFD2, MTREX, MX1, MYL6, MYO7A, NAB1, NAP1L4, NBN, NCF4, NCKAP1L, NDFIP2, NDUFA6, NDUFB3, NDUFC2, NDUFC2-KCTD14, NDUFS6, NDUFS8, NDUFV2, NEDD9, NELFE, NFAT5, NFATC2, NFKB1, NFKBIA, NPDC1, NR3C1, NUDT21, OAS1, OAS3, OASL, OGG1, PAG1, PAM, PARK7, PCNX2, PDAP1, PDCD1, PDE4D, PDIA6, PDS5A, PFKFB3, PFKP, PGAM1, PGK1, PHLDA1, PHPT1, PHTF2, PKM, PLEKHO2, PLPP1, PLSCR1, PMF1-BGLAP, POLR2K, POMP, POR, PPM1M, PPP1CC, PPP1R16B, PPP2R1A, PPP2R5D, PPP4C, PRDM1, PRDX1, PRDX3, PRKAR1A, PRKCH, PROSER1, PSMA1, PSMA2, PSMA4, PSMA6, PSMB3, PSMB6, PSMB8, PSMC3, PSMD1, PSMD13, PSMD8, PSMD9, PSME2, PSME3, PSTPIP1, PTCD1, PTK2B, PTPN1, PTPN11, PTPN13, PTPN2, PTPN22, PTPN7, PTTG1, QSOX1, RAB11FIP1, RAB27A, RABGAP1L, RAN, RANBP1, RAPGEF1, RBBP4, RBM8A, RBPJ, RFX5, RGS1, RGS2, RHBDD2, RHOA, RHOC, RNF115, RNF14, RNF19A, RPA3, RPN1, RPS6KA1, RTCA, RTF2, SAMD9, SAMSN1, SARDH, SCO2, SDF4, SEC11A, SEC14L1, SEC61B, SELENOT, SEM1, SERTAD2, SFXN1, SH2D1A, SH2D2A, SIPA1L1, SIRAL2, SIRPG, SLA, SLAIN2, SLC1A5, SLC25A5, SLC4A5, SLC4A7, SLC75A1, SLC7A5, SMARCA2, SMCO4, SMS, SND1, SNRPB, SNTB2, SNX14, SNX5, SNX9, SOD1, SPOCK2, SPPL2A, SQOR, SRGAP3, SRGN, SRI, SS18, SSR3, STAT3, STAT4, STMP1, STPG4, SUB1, SUMO1, SUMO2, SURF4, SUSD6, SYNC, SYNGR2, SYT11, TADA3, TANK, TAP1, TBK1, TBL1XR1, TFRC, THADA, TIAM1, TIGIT, TMEM167A, TMEM243, TMEM64, TNFAIP3, TNFRSF18, TNFRSF4, TOX, TOX2, TP53INP1, TPI1, TPM3, TPM4, TRAF3, TRAF5, TRAFD1, TRIM13, TRIP12, TRPS1, TRPT1, TXNDC17, TYK2, UBB, UBE2L6, UBE2N, UCP2, UQCRH, VCP, VDAC1, VDR, VMP1, VOPP1, VPS25, WARS1, WDR1, WDR83, WDR83OS, YARS1, YWHAE, YWHAQ, ZBED2, ZC2HC1A, ZNF267, ZNF410

Column: EMS127617-supplement-supplementary_table_1.xlsx-T-cells_subpopulations-CD4_T-reg
Caption: T-cells, and T-cell subpopulations with intermediate functional states as well as T regulatory Cells (**supplementary table 1**)
Genes (16): ALOX5AP, CD69, CXCR4, EPB41, EVI2B, FCMR, FKBP5, GIMAP1-GIMAP5, GIMAP4, PLAAT4, PYHIN1, RESF1, RGS1, SYNE2, TXNIP, ZFP36L2

Column: EMS127617-supplement-supplementary_table_1.xlsx-T-cells_subpopulations-Unnamed_17
Caption: T-cells, and T-cell subpopulations with intermediate functional states as well as T regulatory Cells (**supplementary table 1**)
Genes (262): ACADVL, ACOT9, ACSL4, ACTR1A, ADORA2A, AHSA1, ANXA6, ANXA7, APLP2, APOBEC3C, APOBEC3G, ARF4, ARPP19, ASB2, ATP13A3, ATP1B3, ATP5MC3, ATP5PO, ATP6AP2, ATP6V0E1, ATP6V1C2, BAK1, BATF, BCL2L1, BEX3, BIRC3, BST2, BUD31, CALR, CCDC47, CCL22, CCND2, CCR6, CCR8, CCT2, CCT3, CCT5, CCT6A, CD177, CD2BP2, CD59, CD63, CD79B, CD82, CD83, CDK6, CDKN1A, CEACAM1, CMTM6, COMT, COPS6, COX5A, CRADD, CREM, CSNK2B, CST7, CTLA4, CTNNA1, CTNNB1, CTSC, CXCR3, CXCR6, CYCS, DNAJA1, DNAJA2, DNPH1, DPYSL2, DUSP2, DUSP4, DYNC1I2, DYNLL1, EBI3, EED, EFHD2, EMC7, ENTPD1, EPHX2, ERCC1, F5, FDPS, FKBP1A, FMNL1, FNDC3B, FOSL2, FUBP1, GADD45A, GBP2, GCNT1, GNG5, GNL2, GOT2, GRINA, GRSF1, GSTO1, HADHB, HAPLN3, HAVCR2, HM13, HNRNPM, HNRNPR, HSD17B10, HSP90AB1, HSP90B1, HSPA5, HSPB1, HSPD1, HTATIP2, ICOS, ID2, ID3, IGFLR1, IL18R1, IL1R1, IL1R2, IL21R, IL2RA, IL2RB, IL4R, ILF2, ITPA, KCNN4, LAIR2, LAPTM4B, LASP1, LAYN, LDHA, LGALS1, LGALS3, LMAN2, LMCD1, LMNA, LRRC61, LTA, LY6G5B, LY75, LY75-CD302, LYST, MAP2K3, MAT2A, MBOAT7, MLF2, MRFAP1, MRPL3, MRPL4, MRPS6, MVP, MYO1G, MZB1, NAMPT, NDUFA12, NDUFB2, NEDD9, NINJ1, NME1, NME1-NME2, NME2, NR4A1, NSF, NUDT5, OSTC, OTUD5, P4HB, PAM, PARK7, PDHB, PDIA6, PGK1, PHB2, PHLDA1, PIM3, PKM, PMVK, POU2F2, PPA1, PPP2R1A, PRDX2, PRDX3, PRDX5, PRF1, PSMA2, PSMA4, PSMB1, PSMC2, PSMC3, PSMD11, PSMD13, PSMD2, PSMD6, PSMD8, PTP4A3, PTPN1, PTPN6, PTTG1, RAB1A, RAB5A, RAN, RANBP1, RBBP7, RBM3, RBM8A, REL, RHOC, RNH1, RTRAF, RUNX3, SAR1B, SCO2, SDC4, SEC11C, SEC61B, SELENOK, SELENOT, SERPINB9, SH2D2A, SLC16A1, SLC25A3, SLC3A2, SLC7A5, SMARCE1, SMS, SNRPC, SNRPD3, SNX9, SOD1, SPCS1, SPECC1L, SPN, STAT3, STIP1, SURF4, SYNGR2, SYTL3, TET2, TFRC, TMED10, TMED9, TNFAIP3, TNFRSF18, TNFRSF1B, TNFRSF4, TNFRSF8, TNFRSF9, TPM4, TPMT, TRAF1, TRAF3, TRAPPC4, TUBA1B, TUBB, TXN, TXNDC17, TYMP, U2AF1, UBE2N, VDAC1, VDR, WARS1, YIF1A, YWHAE, YWHAQ, ZBED2, ZBTB32

Column: EMS127617-supplement-supplementary_table_1.xlsx-Hypoxia_Signatures-Boffa_Eustace_et_al_26_genes_Hypoxia_signature
Caption: T-cells, and T-cell subpopulations with intermediate functional states as well as T regulatory Cells (**supplementary table 1**)
Genes (25): ALDOA, ANGPTL4, ANLN, BNC1, CA9, CDKN3, COL4A6, DCBLD1, ENO1, FOSL1, GNAI1, HILPDA, KCTD11, KRT17, LDHA, MRGBP, P4HA1, PGAM1, PGK1, SACK1B, SDC1, SLC16A1, SLC2A1, TPI1, VEGFA

Column: EMS127617-supplement-supplementary_table_1.xlsx-Hypoxia_Signatures-Yang_et_al_24_genes_Hypoxia_signature
Caption: T-cells, and T-cell subpopulations with intermediate functional states as well as T regulatory Cells (**supplementary table 1**)
Genes (24): ALDOC, ANG, ANKRD37, BHLHE40, BNIP3, BNIP3L, CDK18, DDIT4, ENO2, FAM162A, GBE1, INSIG2, MXI1, NDRG1, P4HA1, PDK1, PFKFB4, PPFIA4, PRSS53, SLC2A1, SLC2A3, VEGFA, VLDLR, ZNF395
